Gene lists read by software from the paper's tables and supplementary files (Rummagene). Names were converted to human gene symbols, whatever the organism studied; row order is not kept.

Genes (9): KRT1, KRT10, KRT16, KRT2, KRT5, KRT72, KRT8, KRT9, PLEC
Column: 41598_2024_Article_73705.nxml-Table_2-Keratins; 41598_2024_Article_73705.nxml-Table_3-Keratins

Paper: PMC11455855
